Paper: PMC12722476
Source: Rummagene, which extracts columns of genes from supplementary tables. Genes are given as human symbols even where the study used another organism, and not in the table's order.

Column: 12311_2025_1948_MOESM1_ESM.docx-0-Gene
Genes (215): ACY1, ADGRG1, AHI1, ALG12, ALG3, ALX4, AMPD2, ANKLE2, AP1S2, APC2, ARHGAP31, ARID1A, ARID1B, ARID2, ARL13B, ARL3, ARMC9, ARX, ASPM, ASXL1, ASXL3, ATN1, ATP2B3, ATP6V0A2, ATP6V1A, ATP6V1B2, ATP6V1E1, B3GALNT2, B4GALT1, B4GAT1, B9D1, B9D2, BLTP1, BRF1, C2CD3, CASK, CC2D2A, CCDC22, CDC42, CDH2, CDKN1C, CELSR2, CENPE, CEP104, CEP120, CEP290, CEP41, CHD7, CHMP1A, CHN1, CIT, CLP1, COG1, COL4A1, CPLANE1, CRPPA, CSPP1, DAG1, DENND5A, DHCR7, DPF2, DPH1, DPYSL5, EBP, EML1, ERCC6, EVC, EVC2, EXOC2, EXOC8, EXOSC3, EXOSC8, EXOSC9, FAR1, FGF17, FGFR1, FKRP, FKTN, FLNA, FLVCR2, FOXC1, FTO, GFAP, GLI3, GMPPB, GPC3, GPSM2, HOXA1, HOXB1, HRAS, HYLS1, IFT172, IGF2, INPP5E, ITPR1, KANSL1, KATNIP, KCNQ1, KIAA0586, KIAA0753, KIF14, KIF21A, KIF7, KNL1, LAMA1, LAMB1, LARGE1, MAB21L1, MCPH1, MEF2C, MFSD2A, MINPP1, MKKS, MKS1, MN1, MRE11, MUSK, MVK, NPHP1, NPHP3, NPHP4, NSD1, NUP37, OCLN, OFD1, OPHN1, PACS2, PCLO, PDE6D, PHGDH, PHOX2A, PHOX2B, PI4KA, PIBF1, PIEZO2, PIGN, PIGU, PLG, PMM2, PMPCA, POC1B, POLR3A, POMGNT1, POMGNT2, POMK, POMT1, POMT2, PTEN, PTF1A, PYCR2, RAB11B, RAC1, RAPSN, RARS2, RELN, RNF113A, ROBO3, RPGRIP1L, RTTN, RXYLT1, SALL4, SASS6, SEMA3E, SEPSECS, SLC25A19, SLC25A46, SLC35A2, SMARCA4, SMARCB1, SMARCC2, SMARCD1, SMARCE1, SMG9, SOX11, SOX4, STIL, SUFU, TAF13, TBC1D23, TBC1D24, TCTN1, TCTN2, TCTN3, TFAP2A, TMEM107, TMEM138, TMEM216, TMEM231, TMEM237, TMEM67, TOE1, TSEN15, TSEN2, TSEN34, TSEN54, TTC21B, TUBA1A, TUBB, TUBB2B, TUBB3, USP9X, VLDLR, VPS51, VPS53, VRK1, WASHC5, WDR62, WDR73, WDR81, WNT1, ZEB2, ZIC1, ZIC4, ZNF335, ZNF423

Column: 12311_2025_1948_MOESM2_ESM.docx-0-110C_co-expression_network
Genes (306): AARS1, ABCF3, ABL1, ACACA, ACTN4, ACY1, ALG3, ALX4, ANKFY1, ANKLE2, AP1S2, AP2A2, AP3D1, APBB1, ARHGAP17, ARHGAP31, ARID1A, ARID1B, ARID2, ASCC2, ATN1, ATP2B3, ATP6V0A2, ATP6V1A, ATP6V1B2, ATP6V1E1, ATXN2, B4GALT1, BCAS3, BGN, C2CD3, CBX5, CCAR2, CCDC22, CDC42, CDH2, CDKAL1, CDKN1C, CENPE, CEP170, CHD4, CHD7, CHD8, CIZ1, CKAP5, CLPTM1, CNOT1, COG1, COPA, COPG1, CPNE1, CSE1L, CTR9, CTTN, DENND5A, DHCR7, DHX30, DHX57, DHX8, DHX9, DNM2, DNMT1, DPF2, DPH1, DPYSL5, DYNC1H1, EBP, EDC3, EEFSEC, EFTUD2, EHD1, EHMT1, EIF2B1, EIF2B4, EIF3B, ELOA, EML1, EPRS1, EVC, EVC2, EWSR1, EXOC2, EXOSC10, EXOSC8, FAM234A, FAR1, FASN, FGF17, FGFR1, FLII, FLNA, FOXC1, FTO, GBF1, GCN1, GEMIN5, GFAP, GLG1, GLI3, GPC3, GPSM2, GTF3C1, HCFC1, HDAC2, HDGFL2, HEATR6, HECTD3, HGS, HNRNPU, HNRNPUL1, HRAS, HUWE1, HYLS1, IFT172, IGF2, IGF2R, ILF3, INTS13, INTS4, IPO13, ITPR1, JUP, KAT6A, KATNIP, KCNQ1, KDM1A, KDM5B, KIF14, KNL1, KPNA6, LAMA1, LLGL1, LRP5, MARK2, MCPH1, MED12, MED16, MEF2C, MKKS, MN1, MRE11, MSH6, MTCL2, MTOR, MUSK, MVB12B, MVK, MYO18A, NAA15, NAP1L4, NAT10, NAV1, NBAS, NCAM1, NCAPD2, NCAPD3, NCSTN, NELFCD, NEO1, NIPBL, NLGN3, NPHP3, NPHP4, NSD1, NSDHL, NUMA1, NUP188, NUP214, NUP37, NUP98, OCLN, OPHN1, PACS2, PARN, PCIF1, PDCD11, PDE6D, PHGDH, PIAS4, PIEZO2, PIGN, PIGT, PIGU, PLG, PLOD3, PMPCA, PNPLA6, POLA1, POLR3A, POLR3B, POMGNT2, PPP6R3, PRKCSH, PRKDC, PRPF6, PRPF8, PSMD1, PSMD2, PSMD3, PTDSS2, PTEN, PTF1A, PTPRS, RAPSN, RBM19, RNF113A, RNH1, RXYLT1, SAFB, SAP130, SART3, SASS6, SCAF4, SCAMP2, SCAMP3, SCAMP4, SEC31A, SEMA3E, SEPSECS, SF3B2, SF3B3, SGTA, SLC38A12, SMAD2, SMARCA4, SMARCB1, SMARCC2, SMARCD1, SMARCE1, SMC3, SMG9, SMPD1, SNRNP200, SNRNP40, SOX11, SOX4, SRGAP1, SRP72, SSRP1, STAMBP, STIL, STRADA, STT3A, SUPT6H, SYNRG, TAF13, TBC1D17, TBC1D24, TBCD, TCOF1, TFAP2A, THADA, THRAP3, TJP1, TLK2, TLN1, TMEM63B, TRAFD1, TRAPPC9, TRIM24, TRIM28, TRIP12, TRPC4AP, TRRAP, TSC2, TSG101, TTC17, TUBGCP2, UBA1, UBAP2L, UBE4B, UBR4, UBR5, UBTF, UGGT1, USP11, USP47, USP48, USP5, USP7, USP9X, UTP20, VAC14, VCP, VLDLR, VPS11, VPS39, WASHC2A, WASHC5, WDR33, WDR81, XAB2, XPO5, XRCC5, ZC3H14, ZEB2, ZFP64, ZFYVE26, ZIC1, ZIC4, ZMYM3, ZNF142, ZNF207, ZNF423, ZNF462, ZNF574

Column: 12311_2025_1948_MOESM2_ESM.docx-0-93_CB_co-expression_network
Genes (292): ABCB8, ABCC10, ABCF3, ADGRG1, AHI1, AKAP9, ALG12, AMPD2, ANAPC1, ANAPC5, ANKFY1, ANKRD54, AP4M1, APC2, ARFGAP1, ARL13B, ARL3, ARMC6, ARMC9, ASPM, ASXL1, ATR, B3GALNT2, B4GAT1, B9D1, B9D2, BBS4, BCKDK, BCLAF1, BPTF, BRAT1, BRF1, CABIN1, CAD, CAPN7, CASK, CC2D2A, CCAR2, CCDC157, CCDC191, CCDC66, CDK20, CELSR2, CEP104, CEP120, CEP162, CEP192, CEP290, CEP41, CEP43, CEP89, CHMP1A, CIAO3, CIP2A, CIT, CLBA1, CLP1, CLUH, CNOT10, CNTRL, COG1, COG7, CPLANE1, CRPPA, CSPP1, DAG1, DALRD3, DDX51, DENND6B, DHX29, DHX57, DHX8, DMAP1, DNAAF10, DNAH6, DNAJC10, DNAJC13, DOP1A, DPH7, DRC4, DYNC2H1, DYNC2LI1, DZANK1, DZIP3, EFHC1, EFTUD2, EIF2B1, ELP2, EP400, ERCC6, EWSR1, EXOC8, EXOSC10, EXOSC3, EXOSC9, FASTKD2, FBXW9, FKRP, FKTN, FLVCR2, GBF1, GCN1, GEMIN5, GLG1, GLT8D1, GMPPB, GOLGA1, GPAA1, GPS1, GTF3C1, GTF3C2, HACL2, HDAC3, HEATR6, HLTF, HM13, ICA1L, IDE, IFT122, IFT140, IFT172, IFT38, IFT56, INPP5E, INTS11, INTS4, IRAK1BP1, KANSL1, KATNB1, KATNIP, KIAA0586, KIAA0753, KIF22, KIF27, KIF7, L3MBTL2, LAMB1, LARGE1, LARS1, LIG3, LRRC41, LRWD1, MAB21L1, MAN1B1, MED16, MED23, MED24, MFN1, MFSD2A, MINPP1, MKS1, MOK, MON2, MPHOSPH9, MYBBP1A, NAE1, NAT10, NBAS, NBN, NCLN, NDUFA10, NELFA, NFRKB, NFXL1, NPHP1, NPHP4, NUP133, NUP54, NUP85, NVL, OFD1, OSCP1, P4HTM, PCLO, PCM1, PCNX3, PDS5A, PEX1, PEX3, PFAS, PHTF1, PI4KA, PIBF1, PIGO, PIGQ, PMM2, POC1B, POLR1A, POLR3B, POMGNT1, POMK, POMT1, POMT2, PPIL2, PRKDC, PUS7L, RAB11B, RAB36, RABL2B, RAC1, RAD17, RANBP10, RARS2, RELN, REPS1, RINT1, RPGRIP1L, RRP12, RTTN, RUFY2, RUVBL1, SARS2, SAXO6, SCAP, SEC23IP, SKIC3, SLC25A19, SLC25A46, SLC27A4, SLC35B1, SMARCAD1, SMARCD1, SMC5, SMC6, SMCHD1, SMPD4, SNAPC4, SPG11, SPICE1, SPPL2B, SSRP1, STARD3, STK11IP, STK36, STRADA, SUFU, TBC1D23, TBC1D32, TBCD, TBL3, TCF25, TCTN1, TCTN2, TCTN3, TELO2, TENM4, TEX10, THADA, TMEM107, TMEM115, TMEM131, TMEM138, TMEM161A, TMEM216, TMEM231, TMEM237, TMEM63B, TMEM67, TOE1, TPRA1, TRPC4AP, TRRAP, TSEN15, TSEN2, TSEN34, TSEN54, TTC17, TTC21B, TUBA1A, TUBB, TUT4, UBR5, UTP20, VPS13B, VPS51, VPS53, VRK1, VRK3, WASHC5, WDR19, WDR35, WDR62, WDR73, WNT1, WRN, XPO5, XRN2, ZC3H14, ZDHHC16, ZNF335, ZRANB3, ZZEF1

Column: 12311_2025_1948_MOESM2_ESM.docx-0-14B_co-expression_network
Genes (198): ACLY, ACOT7, ACTG1, ADAM23, ADCY2, ADGRL2, AFDN, AGTPBP1, AKAP6, ANK2, ANO5, ARAP2, ARHGEF28, ARX, ASXL3, ATL1, ATP2C1, BEX3, BLTP1, CABP2, CAMKMT, CCDC88A, CCSER2, CCT5, CDS1, CEP170, CEP290, CETN2, CETN3, CHN1, CKAP5, CLTC, CMAS, CMIP, COL4A1, COL4A2, CRMP1, CYB5R3, DAAM1, DNAH7, DNM1L, DST, DYNC1H1, DYNC1I2, DZIP3, EIF4G3, ELAVL4, ELOVL2, EPRS1, ERICH3, ESF1, EXOC2, FADS3, FARP1, FGD4, FHOD3, FUNDC1, GDAP1, GPM6B, HECTD1, HERC2, HGF, HMGCS1, HOXA1, HOXA10, HOXA2, HOXA3, HOXA4, HOXA5, HOXA6, HOXA7, HOXA9, HOXB1, HOXB5, HOXB8, HOXC11, HOXC13, HOXC5, HOXC8, HOXC9, HOXD12, HOXD4, HSP90B1, HTATSF1, IMMT, ISOC1, KATNAL1, KIDINS220, KIF1A, KIF1B, KIF21A, KIF2A, KIF3A, KIF5A, KIFAP3, KLC1, LIMCH1, LRRC8B, MAGI3, MAOA, MAP1B, MAP6, MBOAT2, MCC, MEST, MPPED1, MTX2, MUS81, NCAM1, NDRG4, NELL2, NEMF, NIPSNAP3A, NKX1-1, OLIG3, OPA1, ORC3, PAK3, PCDH8, PCDHB14, PCDHB15, PDIA3, PDIA4, PHOX2A, PINK1, PJA2, PLS3, POTEE, PPIG, PSMD14, PTBP2, PTN, PTPN13, PYCR2, RALGDS, RAP1GDS1, RND3, ROBO3, RORB, RTN3, RTN4, RUFY3, RYR3, SACS, SALL4, SARDH, SCD5, SCG3, SCRN3, SEC11C, SEMA6D, SEPTIN7, SESTD1, SKAP2, SLC2A6, SMARCA1, SMIM29, SOD1, SPATS2L, SPG11, SPTAN1, SRP54, ST6GALNAC5, STOML1, TAC3, TAOK1, TBCB, TCAF1, TLE7, TMEM150C, TMEM82, TMTC1, TOP2B, TP53BP1, TPR, TRIM36, TRPC4, TTBK2, TTYH1, TUBA1A, TUBA1B, TUBB, TUBB2B, TUBB3, TUBB4B, UBA6, UCHL1, USP9X, VAV2, VPS50, WDFY3, WDR1, WDR47, YTHDC2, YWHAG, ZBBX, ZC3H15, ZNF638
